Paper: PMC6491449
Gene lists read by software from the paper's tables and supplementary files (Rummagene). Names were converted to human gene symbols, whatever the organism studied; row order is not kept.

Column: Table_1.DOCX-0-Cytokine_Gene
Caption: and IL-23 were analyzed. The primers were designed and their sequences were shown in **Supplementary Table 1**  Click here for additional data file
Genes (5): IL6, GAPDH, IL4, IL10, IL17A
